Paper: PMC11331682
Gene lists read by software from the paper's tables and supplementary files (Rummagene). Names were converted to human gene symbols, whatever the organism studied; row order is not kept.

Column: 13073_2024_1376_MOESM1_ESM.xlsx-TableS2-Unnamed_1
Genes (35): ACVR2A, APC, ARID1A, ARID1B, ATRX, BRAF, CIC, CTNNB1, EGFR, EIF1AX, ERBB4, FLG, FUBP1, GATA3, HRAS, IDH1, IDH2, KDM6A, KMT2B, KMT2C, KRAS, NF1, NRAS, PBRM1, PIK3CA, PIK3R1, PTEN, RB1, SPTA1, STK11, TP53, TRRAP, TTN, USH2A, VHL

Column: 13073_2024_1376_MOESM1_ESM.xlsx-TableS3-Unnamed_1
Genes (265): ACTB, ACVR1, ACVR1B, ACVR2A, ADAMTSL4, ADSS1, AKT1, ALB, AMBRA1, AMER1, APC, APOB, AREG, ARHGAP35, ARID1A, ARID1B, ARID2, ARID5B, ASXL1, ASXL2, ATF7IP, ATM, ATP1B1, ATRX, AXIN1, AXIN2, B2M, BAP1, BCHE, BCL9, BCL9L, BCOR, BMPR2, BRAF, BRCA1, BRCA2, CAMK1D, CASP8, CCND1, CCNQ, CD58, CDH1, CDH10, CDK12, CDKN1A, CDKN1B, CDKN2A, CHD4, CHEK2, CIC, CMTR2, CREB3L4, CREBBP, CRIP3, CSMD3, CTCF, CTNNB1, CTNND1, CUL1, CUL3, CUX1, CYLD, CYP11B1, DAZAP1, DCLK1, DCSTAMP, DDX3X, DYRK1A, EDNRB, EEF1A1, EFNB3, EGFR, ELAVL1, ELF3, EP300, EPHA2, EPS8, ERBB2, ERBB3, ERBB4, ERCC2, ERF, ERICH3, FAT1, FBXW7, FGFR2, FGFR3, FLG, FLG2, FMN2, FOXA1, FOXA2, FOXD4, FOXP1, FRA10AC1, FUBP1, GATA3, GNAQ, GNAS, H1-2, H1-4, H3C2, H4C12, HCFC2, HES1, HLA-A, HLA-B, HNF1A, HOXA3, HOXB3, HRAS, IDH1, IGFN1, IL6ST, ING1, INPPL1, IRF2, IRX1, JAK1, KANSL1, KDM5C, KDM6A, KEAP1, KLF5, KMT2A, KMT2B, KMT2C, KMT2D, KRAS, KRT5, KRTAP9-2, LARP4B, LATS1, LCE1F, LZTR1, MAP2K1, MAP2K4, MAP2K7, MAP3K1, MAPK1, MARK2, MAX, MBD6, MET, MGA, MLH1, MSH2, MTOR, MUC4, MUC6, MYB, MYT1, NCOR1, NF1, NF2, NFE2L2, NHLRC1, NIPBL, NLGN1, NOTCH1, NOTCH2, NRAS, NSD1, OR10G7, OR11H1, OR11H12, OR4N2, PBRM1, PDCL, PDGFRA, PDYN, PGM5, PGR, PIGR, PIK3CA, PIK3R1, PLPPR4, PLXNB2, POTEG, PPM1D, PPP2R1A, PRB2, PRKCB, PRKCI, PRKG1, PRSS1, PSG4, PSG9, PSIP1, PTEN, PTPN11, QKI, RAC1, RAI1, RARA, RARG, RASA1, RB1, RBM10, RHOA, RHOB, RNF111, RNF43, RPL22, RPS6KA3, RUNX1, RXRA, SCAF4, SETD2, SGIP1, SIN3A, SLC1A7, SMAD2, SMAD4, SMARCA1, SMARCA4, SMARCB1, SMTNL2, SOX17, SOX9, SPEN, SPOP, SPTA1, SPTAN1, STAG2, STK11, TAF1, TAP2, TBL1XR1, TBX3, TCF12, TCF7L2, TG, TGFBR2, TGIF1, THRAP3, TLE1, TNRC6B, TOP2A, TP53, TPTE, TRAF3, TRIM49C, TRRAP, TSC1, TSC2, TTN, UPF3A, USH2A, VHL, YLPM1, ZBTB20, ZBTB7B, ZFHX3, ZFP36L1, ZFP36L2, ZFX, ZMYM3, ZNF234, ZNF292, ZNF679, ZNF750, ZNF800, ZNRF3, ZWINT

Column: 13073_2024_1376_MOESM1_ESM.xlsx-TableS4-Unnamed_1
Genes (21): ACVR2A, ARID1A, ARID1B, BRAF, CTNNB1, FUBP1, GATA3, IDH1, KMT2B, KRAS, NRAS, PBRM1, PIK3CA, PIK3R1, PTEN, STK11, TP53, TRRAP, TTN, USH2A, VHL

Column: 13073_2024_1376_MOESM1_ESM.xlsx-TableS5-Unnamed_1
Genes (18): ACVR2A, CREBBP, CSMD3, CTCF, FBXW7, FLG, HNF1A, KANSL1, KEAP1, KMT2D, KRAS, NRAS, PRKCB, PRSS1, PSG4, PTEN, USH2A, ZFP36L2
